Gene lists read by software from the paper's tables and supplementary files (Rummagene). Names were converted to human gene symbols, whatever the organism studied; row order is not kept.

Genes (7): ZHX3 LYRM4 ETFDH STAU1 PCDH9 PSEN2 ANKK1
Column: 41437_2025_Article_753.nxml-Table_1-Unnamed_0

Genes (45): CDH9 SOX6 SPMIP7 PSMB4 FADS2 INPP4B POGZ ZNF197 TCAIM IHO1 USP3 ZNF660 FAM120A EMILIN3 NICN1 ASCC3 MGAT4C SGIP1 NRDC ASXL3 FAM120AOS CCDC71 TENM2 LPIN3 BSN HLA-DQA1 ZNF35 METTL9 BEND4 DENND1A FNIP2 MYRF ZNF536 HLA-DQB1 PSORS1C1 SDK1 ZKSCAN7 ZNF445 CCDC92 CDH13 CTNND1 SIM1 FADS1 PHF2 FHIT
Column: 41437_2025_Article_753.nxml-Table_2-Ensembl_ID; 41437_2025_753_MOESM2_ESM.xlsx-Sheet1-Unnamed_3

Genes (42): FNIP2 METTL9 FHIT INPP4B CTNND1 ASCC3 MYRF SOX6 EMILIN3 DENND1A ZNF536 HLA-DQA1 CCDC71 TENM2 ZNF445 FADS1 HLA-DQB1 ZNF197 USP3 PSMB4 TCAIM CDH9 BSN SGIP1 CDH13 FAM120A ASXL3 LPIN3 NICN1 SIM1 BEND4 SDK1 POGZ CCDC92 MGAT4C PHF2 FADS2 FAM120AOS ZNF660 ZKSCAN7 PSORS1C1 ZNF35
Column: 41437_2025_Article_753.nxml-Table_2-gene

Genes (307): ARB2A BTN3A2 CCDC92 OR12D3 ZNF197 NRG1 ATP5MG HMGN4 PCLO ZDHHC5 P2RX7 HSPA1A ZNF445 PCDHA5 FADS2 KIAA1143 ACVRL1 GPC6 KYNU BAD COA8 B3GLCT B3GAT3 TRMT10C PPID SEMA6D PSORS1C2 EXT1 OR2B2 VRK2 ZCCHC7 TCF4 ATP6V0B BMERB1 CAMKK2 ITGB6 MAD1L1 SOX6 ETFDH WHR1 CTNNA3 ZKSCAN8 RERE GRM5 ZKSCAN3 CELF2 IK CSE1L SPPL3 GRIK5 RBM14-RBM4 LYRM4 HSPE1-MOB4 DRD2 NOX4 LIN28B PCNP ZSCAN9 BEND4 INPP4B CRB1 BTN2A1 HTT LST1 BTN1A1 DENND1A TTC12 ANKK1 MARCHF10 RPS6KL1 ACTL8 SGCZ TOP1 SELENOH ADCY3 IGSF6 EPHB2 GRM8 ZSCAN31 SIM1 TRAF3 NBAS ZNF165 FAHD2B ASTN1 FH LRP4 C1QTNF7 PMFBP1 KCNQ5 TMEM161B NRDC HLA-B SPTBN2 MR1 SLC44A4 EP300 LAMB2 XRCC3 DYNLT5 KLC1 PDXDC1 BTN3A3 LTBP3 ZNF322 CHD6 BAZ2B TCAIM CELF4 MKRN1 SERPING1 TRMT61A MOB4 ZKSCAN7 TKT SCYL1 RAB3B IHO1 ZNF501 TAOK3 PHF2 CKB EMILIN3 H1-5 SCAI ZSCAN16 FAM120AOS TMEM42 PGBD1 NEGR1 PLCG1 PROX2 PCDHA3 ATP1A3 PCDHA2 ANKHD1 LPIN3 FNIP2 BSN TMEM67 PLA2R1 SPMIP7 MYBPC3 NEK4 PSORS1C1 TAL1 H2BC13 ACVR1B TMEM33 TRIM39-RPP21 SLC30A9 HLA-DQB1 MIER1 YLPM1 MYRF PSEN2 CTNND1 MARK3 ANKS1B SOX5 H2BC15 BAG5 CNNM2 PCDH9 TENM2 ZDHHC21 OTX2 AREL1 NFXL1 FANCL CABP1 PPP6C ECE2 ELAVL2 MAP9 LRFN5 RFTN2 ZKSCAN4 OLFM4 RBMS3 COQ8A SF3B1 ESRRG RHOA STAU1 CHMP3 FADS1 SLCO3A1 ASIC2 UBE4A KDM3A PSMB4 SLC17A3 ZNF184 PRSS16 UBE2M KMT2A ESR2 PCDHA7 RAB27B HARS1 CCDC71 EYS ATG7 COP1 FHIT ZSCAN26 RBFOX1 LMBRD1 HIBADH CNTN5 SLC25A12 AP3B1 MANEA MEF2C ABCA5 ABT1 RABEPK SHISA9 TMX2 DLST THUMPD3 DCC CACNA1E CCS TOPAZ1 HS6ST3 RHOBTB1 RANGAP1 CTTNBP2 MEGF11 PPP3CC LRP1B ASCC3 DENND1B CDH22 TRPT1 PTPRS MICB ITPR3 GTF2IRD1 GDI2 SLC4A9 SDK1 METTL9 ZNF660 FCF1 ZNF536 CDK14 CNTNAP5 SGIP1 ZC3H7B PCDHA6 HLA-DQA1 PAX6 ARHGEF25 RBM4B DCDC1 NICN1 H3C12 TMEM258 SPRY2 PCDHA1 ZNF638 PRR16 CSMD1 POGZ GINM1 TYR CACNA2D1 KIF15 RSRC1 HARS2 MED19 TMEM106B GMPPB ZHX3 KLHDC8B ZSCAN12 RBM4 PCDHA4 BCHE PLCL1 USP3 ZFHX4 VPS41 CIMIP7 MGAT4C ZNF35 ANKHD1-EIF4EBP3 RTN1 CACNA2D2 FAM120A CDH13 GNAO1 NKAPL CDH9 SORCS3 SAMD5 ZMAT2 PAX5 ASXL3 SNX29 ERBB4 GPC5 SORBS3 ASTN2
Column: 41437_2025_753_MOESM1_ESM.xlsx-Sheet1-ID

Genes (313): GPC6 FADS2 RBM4 YLPM1 GPC5 GRM8 LRP4 THUMPD3 ZNF184 PCDHA5 MEGF11 PROX2 ZMAT2 DCC PGBD1 H2BC13 H2BC15 CELF4 COA8 H4C13 DENND1B GNAO1 TMEM42 ZKSCAN8 TRMT10C GRIK5 METTL9 FAM120A PCDHA4 ZNF35 CDH9 CDH13 ABCA5 SOX5 LRFN5 OR2B2 KLHDC8B EMILIN3 CCDC92 USP3 RANGAP1 MOB4 OTX2 SLC44A4 ZSCAN9 CABP1 HARS1 MANEA OLFM4 CNNM2 IK BTN2A1 NRDC SLC30A9 ECE2 ZNF445 BAD RAB27B ARB2A CNTN5 ADCY3 B3GAT3 H3C11 SCYL1 PSORS1C1 SNX29 TRIM39-RPP21 TENM2 RBMS3 RABEPK CTNND1 NEGR1 RHOA EPHB2 RHOBTB1 LTBP3 ESR2 TYR SERPING1 FANCL ANKK1 ASTN1 ZFHX4 LYRM4 MYO18A RFTN2 ZKSCAN4 IGSF6 ASCC3 CAMKK2 BTN3A2 ACVRL1 ZDHHC21 TAL1 CACNA1E IQCJ-SCHIP1 HTT FHIT NRG1 P2RX7 ASTN2 PCDHA1 PCDHA3 DRD2 TMX2 TOPAZ1 ESRRG C1QTNF7 CACNA2D1 BTN1A1 PLA2R1 COP1 MICB BCHE GINM1 RAB3B TMEM67 PCDH9 UBE4A PMFBP1 MAP9 NOX4 ATP6V0B TCF4 FAHD2B LAMB2 ZKSCAN3 H1-5 RBFOX1 HSPA1A RBM4B RERE WHR1 ZSCAN12 HARS2 BTN3A3 ZNF536 DYNLT5 CNTNAP5 PCDHA7 PSORS1C2 VRK2 RBM14-RBM4 DLST KMT2A HIBADH ZNF322 MKRN1 LIN28B MYRF GDI2 SLC17A3 ZHX3 KCNQ5 SAMD5 EP300 MIER1 MAD1L1 ANKHD1-EIF4EBP3 STAU1 SF3B1 SPTBN2 LST1 PTPRS ZNF638 PCDHA2 ASIC2 MED19 ABT1 PPP3CC BMERB1 BEND4 SLC25A12 NICN1 CSMD1 CTTNBP2 INPP4B SORCS3 CCS ANKS1B GMPPB NEK4 ACTL8 ITPR3 ATG7 KDM3A KIF15 HMGN4 SGCZ ASXL3 ZC3H7B KIAA1143 EYS CKB KLC1 MARCHF10 HLA-DQA1 FNIP2 BAZ2B ZNF501 TMEM33 TMEM106B FAM120AOS PLCG1 CCDC71 LMBRD1 IHO1 TMEM258 FCF1 LPIN3 NKAPL ZNF165 SORBS3 GRM5 ZSCAN31 MR1 PCNP DENND1A DCDC1 PRR16 SEMA6D TAOK3 MYBPC3 MGAT4C POGZ CDH22 NFXL1 HSPE1-MOB4 PCLO PPID PCDHA6 CDK14 SELENOH FADS1 FH ELAVL2 TOP1 BSN HS6ST3 TKT AREL1 B3GLCT CELF2 PPP6C SHISA9 ZSCAN26 H2BC17 PLCL1 HLA-B GTF2IRD1 ARHGEF25 PHF2 ATP1A3 HLA-DQB1 ZSCAN16 ZNF197 RTN1 LRP1B PSMB4 TRAF3 SGIP1 PSEN2 CIMIP7 TRPT1 VPS41 OR12D3 TMEM161B BAG5 COQ8A SDK1 ITGB6 CRB1 ZDHHC5 SPPL3 ANKHD1 XRCC3 CHMP3 NBAS SLCO3A1 PAX5 MARK3 ERBB4 PAX6 TRMT61A CSE1L TCAIM SOX6 ZKSCAN7 RSRC1 TTC12 ETFDH ZCCHC7 CTNNA3 PDXDC1 SPRY2 CHD6 MEF2C KYNU EXT1 SCAI AP3B1 SIM1 H3C12 UBE2M ZNF660 SLC4A9 ATP5MG H2AC16 CACNA2D2 ACVR1B SPMIP7 PRSS16 RPS6KL1
Column: 41437_2025_753_MOESM1_ESM.xlsx-Sheet1-gene

Genes (46): ZNF445 SDK1 ASXL3 FAM120A ID1 PHF2 NICN1 ZNF536 SIM1 BEND4 LPIN3 CTNND1 TCAIM CDH9 PSMB4 FHIT FADS2 FADS1 MYRF ZNF197 CCDC71 DENND1A SGIP1 HLA-DQB1 ZNF35 MGAT4C ZNF660 EMILIN3 FAM120AOS ZKSCAN7 FNIP2 USP3 BSN HLA-DQA1 SPMIP7 CCDC92 CDH13 ASCC3 TENM2 INPP4B POGZ PSORS1C1 IHO1 METTL9 NRDC SOX6
Column: 41437_2025_753_MOESM2_ESM.xlsx-Sheet1-Positive_selection_detection_using_iHS_within_the_African_population_and_FSTcomparisons_between_populations

Genes (162): ITPR3 MARK3 SOX5 DENND1A ID1 ETFDH FH BTN3A3 DLST HIBADH ZKSCAN4 CACNA1E ZDHHC5 COP1 MR1 OR2B2 TMEM161B LAMB2 ACVRL1 PSMB4 ZNF536 SGCZ ARHGEF25 IK CNTNAP5 ASTN2 DCC ASIC2 CNNM2 ARB2A LRFN5 YLPM1 USP3 KIF15 CCDC92 NEK4 KYNU NRDC SPMIP7 POGZ LST1 ABCA5 PGBD1 ZNF445 CKB BTN2A1 ANKHD1 COQ8A HARS2 PMFBP1 PTPRS PSEN2 PCDH9 TAOK3 STAU1 GTF2IRD1 TOPAZ1 NRG1 PAX6 LRP1B XRCC3 OLFM4 GRIK5 SIM1 MANEA FADS2 C1QTNF7 SLCO3A1 ZC3H7B RFTN2 SLC44A4 CTTNBP2 CDH22 AREL1 ANKK1 TKT CRB1 MEGF11 SLC4A9 PAX5 HARS1 BAZ2B SPRY2 B3GAT3 LRP4 SERPING1 MIER1 SORCS3 CACNA2D2 HLA-DQA1 PSORS1C1 KLHDC8B LPIN3 PHF2 TTC12 GPC5 NBAS GDI2 SF3B1 SLC17A3 PLCG1 MYBPC3 ADCY3 EP300 HLA-DQB1 TRAF3 CAMKK2 UBE4A H1-5 ZSCAN12 CHMP3 ELAVL2 EPHB2 KIAA1143 ECE2 INPP4B SLC30A9 SORBS3 METTL9 ZMAT2 ZDHHC21 PPP6C ATP6V0B GINM1 TRPT1 RABEPK ITGB6 CSMD1 HS6ST3 TMEM106B CSE1L SCYL1 NOX4 UBE2M KLC1 RERE MKRN1 LTBP3 ZHX3 TMEM67 FANCL HTT ZNF197 TENM2 BEND4 CABP1 FCF1 SCAI VPS41 TCF4 ATG7 COA8 PRSS16 GRM8 ACVR1B FAM120A SPTBN2 B3GLCT ASTN1 BSN LYRM4 LMBRD1
Column: 41437_2025_753_MOESM3_ESM.xlsx-Supplementary_File-branch1

Genes (161): CTTNBP2 ANKK1 ARB2A CSE1L BAZ2B MR1 PRSS16 ANKHD1 CSMD1 PSORS1C1 TRAF3 SORBS3 RERE KIAA1143 MANEA ACVRL1 SPRY2 MIER1 LMBRD1 ZSCAN12 DCC TOPAZ1 TCF4 SPMIP7 SLCO3A1 LRP4 ZNF197 CAMKK2 B3GAT3 LRP1B ZMAT2 KLC1 NEK4 STAU1 PCDH9 ZNF445 HLA-DQA1 FANCL LST1 CNTNAP5 OR2B2 H1-5 ZNF536 C1QTNF7 MYBPC3 ZDHHC21 PPP6C HARS1 CACNA1E SLC4A9 SCAI FH COA8 TMEM106B USP3 ATP6V0B METTL9 TAOK3 ECE2 KIF15 PTPRS BSN ABCA5 RABEPK PSMB4 SOX5 ARHGEF25 VPS41 YLPM1 CKB UBE2M ASTN1 PMFBP1 COQ8A GPC5 FCF1 MKRN1 MARK3 COP1 NRDC SLC17A3 LAMB2 SLC44A4 LRFN5 SCYL1 PAX6 LTBP3 ZDHHC5 BTN2A1 HS6ST3 CRB1 TMEM161B GRM8 HIBADH ELAVL2 SIM1 FADS2 SORCS3 TKT RFTN2 CACNA2D2 TRPT1 NBAS CABP1 ZKSCAN4 SERPING1 KYNU OLFM4 UBE4A EP300 CHMP3 AREL1 B3GLCT SPTBN2 BEND4 IK HARS2 SF3B1 TTC12 KLHDC8B ASTN2 GTF2IRD1 GDI2 ITGB6 BTN3A3 GRIK5 SLC30A9 INPP4B NRG1 CNNM2 PAX5 HTT ACVR1B ADCY3 FAM120A TMEM67 DLST ETFDH LPIN3 EPHB2 PGBD1 ZHX3 SGCZ ZC3H7B PSEN2 CCDC92 ASIC2 ATG7 HLA-DQB1 XRCC3 DENND1A LYRM4 PHF2 PLCG1 ITPR3 NOX4 CDH22 MEGF11 POGZ GINM1 TENM2
Column: 41437_2025_753_MOESM3_ESM.xlsx-Supplementary_File-Unnamed_1

Paper: PMC12056014
